Paper: PMC13499328
Source: Rummagene, which extracts columns of genes from supplementary tables. Genes are given as human symbols even where the study used another organism, and not in the table's order.

Column: 12916_2026_5158_MOESM1_ESM.xlsx-Table_S6-Unnamed_6
Genes (1437): PAPOLA, TRIP13, NECAB1, CENPN, NSD2, PLIN5, MINDY4, TRIML1, ATPAF2, GSG1L, PRG2, SYN3, WDFY2, ALAD, HJURP, UBP1, ERBB4, KCNQ4, LINGO1, BAIAP2, ZNF283, TRIM15, KLHL3, SEC14L5, RPP40, HS3ST1, RIPOR1, FRMD4B, DLL1, FEZF2, TMED4, TBCD, LAMB3, CBFA2T3, RBL2, TMEM131L, RASD1, ZBTB22, KCTD21, RPTOR, LPP, LCN10, USP7, GON7, KIAA1217, RASSF1, MAF, CARS1, FLCN, PTGER3, E2F7, AFF1, ANKRD34C, LSM14A, EFEMP1, VAC14, LMX1A, HAP1, CKAP5, TXNDC11, PKIG, S100A11, GNE, TRPC3, IL16, NUMB, CLPTM1L, CREB5, NADK, ZMIZ1, CREB3L2, ADAM33, TLE5, SGCZ, MDH1, SFSWAP, EPHB2, SORD, ARLN, GABRA5, CREM, MROH6, TRIM17, FBXO10, RNLS, INSR, EXOC3, SPMIP3, GRIA2, PPAN, GPANK1, CDK2AP1, GALNT14, TMEM171, GTF3C5, PTH2, TRPM6, PRKCZ, DDOST, SGCE, ZFAT, CSMD1, UBE2E1, FBN1, AUTS2, ARHGEF10L, FBN2, ROCK2, SEZ6L, VSX2, CYFIP2, SIDT1, MLX, SALL3, STX12, ST3GAL2, PDE4D, TMEM120B, CDC42BPB, HS3ST2, NPY2R, RPRD1B, RBM33, PLEKHA2, PODNL1, CAST, TAF5, PEBP4, PAQR5, KCNA2, KMT2E, GRIN1, MTMR12, KIAA1328, BAZ1A, SCN8A, LDB1, GTF3C3, CNNM3, PPP1R18, ANKS1B, NPPB, OLIG2, MUC4, KIF19, CNTFR, MKX, PLAC8, ADAMTS19, LHPP, EEF2K, HPS1, SPEG, SLC35F3, GPR153, LAPTM4B, SNX10, MBTPS1, POU6F2, MGLL, TAOK3, ISCU, TNRC18, LRRC14B, GNPDA2, VPS28, C18orf32, SP2, CELF2, NXPH4, FAM53B, KCTD1, SVIL, RGS19, TSC1, ITPRIP, MMRN1, SLC22A5, CASZ1, REEP1, MATN4, NRSN1, KSR2, HNRNPLL, SLC35D3, NR2F2, ST3GAL3, ATP6V1A, RGS14, HOXC10, EYA4, RAB11FIP3, INCENP, RERE, MRPS28, GIMAP7, ROBO1, ZNF790, NPR3, CD79B, VPS45, SLC37A1, SETD1B, NFKB2, CACNA1D, SYPL1, JPH3, CCDC142, DLX1, MAP2, NTSR1, ACYP1, FBXO21, LYSET, MYO7B, ITGB2, EPHA5, NBR1, SYT3, GALNT9, SLC12A5, IFT54, CASC3, ST14, CDH18, HDAC9, INAVA, HNRNPDL, EXOSC10, E2F5, PFKFB3, PAX6, DRD3, AOPEP, RALYL, CSGALNACT2, CEP15, ARHGAP26, TMEFF2, POLR3D, GOPC, TNXB, CHST14, ATP11A, ZNF256, NRM, PTPRG, SLFN12L, EPHA6, REEP3, SPTBN4, MT1A, NLGN1, RESF1, PDCL, FRA10AC1, SNRNP25, CACNA1H, TMEM68, KDR, KCNA6, HK1, ADARB2, ANKMY1, GLS, LYST, CACNB2, GOLIM4, RNH1, GNAO1, PNPLA7, TSNARE1, IGFBP3, COL9A3, ZNF12, UQCRB, CRTAC1, EVL, ST6GALNAC6, SMPD4, SH3BP4, RPS7, ZBTB16, PSAP, EHMT1, BACE2, FKBP9, ALDH1L1, ZNF429, SLC7A4, LAD1, HSP90AA1, CLDND1, SLX4IP, SLC5A8, PGAP2, IDH3A, GPR85, NELL2, SRRM2, SRD5A1, ZNF282, MEPCE, ACSBG1, ADAM19, COXFA4L2, MAPT, CD19, GLCCI1, SDHB, LRFN5, MRPS14, LRRC8D, RARG, RIPPLY2, DDX59, PBX3, PHACTR3, SEL1L, UGP2, POLE2, ZC3HAV1, TBC1D10A, GBX2, VDR, PARP15, PEX12, LRTM2, SCNN1G, EIF3L, UBXN11, MICAL2, SLC38A10, NR2E1, CELF3, PRRC2A, KIFC1, ADCY9, RGS6, SEZ6, TCP11L1, TRAM1, SLC1A1, MRE11, TMEM167B, VPS37D, BABAM2, SACK1A, KRCC1, IFNAR1, THAP12, FLII, LMCD1, DNAAF2, CDH10, ZC3H3, RUNX3, ASPG, ZNF529, MRPS2, PDE7B, ITPRIPL2, THADA, GTF3C6, SDR39U1, TENM2, UNG, SCAMP4, SELPLG, PLCB4, SKAP2, ASTN1, LTO1, DEPDC1B, GPR65, NUMA1, SLC16A12, PDP1, SLC39A7, NFATC1, HVCN1, KCNJ10, MAPKAPK2, FOSL2, PPP2R5A, EEF1D, RBM27, HPSE2, BID, ARHGAP23, NXN, RASA3, TSC22D2, CDC14A, FGF14, EIF2AK4, C2orf42, CHID1, DHX30, RFC4, SDC1, DHCR24, GPR68, LY6G5C, SIRT5, NRN1, TBC1D1, TNS3, B3GNT3, GAREM2, DOCK10, EFS, GALNT7, BIN1, LZTS3, CPT1A, PHF14, GNA11, ZNF146, TESK2, GRID1, PNPLA1, IKZF1, FKRP, STK32C, ETV6, FBRSL1, COX6A2, WDR81, CNNM4, FCER2, MEIS1, MGAT4A, MYL11, SRCIN1, GORASP2, BANP, ETNK1, OSBPL8, CRTC1, NEO1, MXD3, EXO1, SP8, RANBP6, HDIP1, PHF20, FRMD8, TGOLN2, ARHGAP24, CIMAP3, ENPP7, ALX4, KLHL28, NFATC2, PKD2L2, KANK3, CDK6, TNS1, ZNF540, SLC25A24, PLCL1, INTS10, SGO1, ZBTB7B, PCDHB15, BICDL2, LIPE, ARF1, TSSC4, RGS7, GSE1, EDEM2, NPAS3, ZNF331, ENOSF1, COL11A2, WDR1, TNFAIP1, FABP5, DENND2B, HS6ST3, DDAH1, SYNGAP1, CEP170B, PDE11A, WNT1, ZFP64, SWI5, METTL26, LILRB4, CD38, DOCK7, NID2, CLK1, ABCA13, ARRB2, STK4, TRAPPC12, MUC16, SBF1, ARID1A, PCID2, PANK4, PPP2R5E, CBLN3, SAE1, AKT1, PDE4B, EBF2, GRB2, MBP, ARHGEF10, AFG2A, LOXL3, AKT1S1, AQP3, CBLL1, TNRC6B, DOK7, PNPLA5, PIP4K2A, PDLIM2, SH3TC1, MINDY2, TBL1XR1, PLXNA4, VENTX, TIGD3, ID4, ICE1, SLC7A5, PRP4K, CELF1, ANKH, HMGN1, LRP5, CA10, MAPK13, GDNF, ID3, DNAJB2, CAMK2D, WNK1, KDM5B, SLIT1, KLHL14, SEC23B, PLCG1, MAD1L1, CYS1, SLC6A5, RASSF10, PHYH, APBB2, ABCC5, RHOV, BLK, AMBRA1, CCDC57, DAZAP1, DSCAML1, SHC3, MFHAS1, WSCD2, AHNAK2, FMC1, ACVR1, HERC4, PPP1R14A, MME, PAX1, ZHX2, PPIL1, DENND1A, INSC, BCAS4, CXCR5, ADGRB1, TP53INP1, WNT16, PTEN, ONECUT3, NTF3, PHF21B, NR5A2, DPY19L3, ADAM10, ZNF385A, ARFGEF3, RCL1, PRKCA, STRADB, MTFR1, FGFR1, FLI1, CDS2, COL4A2, TRABD2A, ST6GAL2, BCAP29, P2RX5, RCBTB1, TSPAN9, NRXN3, SH3GL1, HUNK, INKA1, RPL38, ZNF155, MSL2, ODC1, BIRC6, GALNT10, GPSM3, CTBP2, FRMD4A, ITSN2, PRDM16, RPL36, SIRT3, USB1, BARD1, DMRT2, SOCS6, BZW2, ABCA1, NPTXR, DKK3, ARHGEF11, PCM1, SOX4, AP3B2, SLC1A7, KLHL26, TMEM176B, ANO6, HOXA7, KCNIP3, TFAP2A, SIGIRR, TBC1D14, PLXDC2, FOXN3, ACBD3, ALOX5, NFE2L2, EPS8L2, ZFP90, PROK2, PI16, NCK2, NTM, RGS12, OLFML2B, BCAR3, DCAF12, FPGS, LRBA, ZNF608, ATL3, DUXA, CHN1, CLMN, CREBL2, RTN4, RASA2, GPRC5B, ASH2L, NKX6-2, UTRN, ITPR1, MXI1, SORL1, GDPD5, PTS, TAPBP, MIDEAS, USP24, LCK, PCSK2, PALM, ANKRD17, PRAC1, PMP22, COL23A1, GUK1, PXYLP1, CENPS, ARHGAP20, RGMA, GALNT2, LMF1, TRIM26, IQGAP2, MATN3, BMP8B, GOLGA7, PHIP, PTCHD3, RRP12, DNM2, VGLL3, WDR90, CHST2, NEUROD2, PRDM6, DCTN4, SHH, CDH1, SIRT1, CD160, IRF2, CEP68, OPCML, CBFB, JAK1, PM20D2, RWDD2B, TSLP, PRDX2, GMEB2, MPPE1, NXPH2, RASAL1, PPIG, MYLIP, KDM2B, IRAG2, TM2D2, FBXL8, TAGLN, ADD1, C14orf93, LTN1, TCF12, ANAPC5, CACNB4, LSM4, RAD21, VGF, TPBG, CHLSN, CTBP1, DCAF11, PIGB, DAAM1, MXD1, DHX8, ESRRB, SATB2, HAND2, FCHSD2, FMNL2, AP3D1, PRR18, RNF6, AARS1, KCNK3, QSER1, SYT1, TMOD1, LRRC3B, JAM2, LAMA5, CCR6, RAB1A, WNT7B, PYCR1, NCAPH, PLEKHB1, MGAT5B, KIRREL3, TBX5, COL7A1, INPP5D, CSDC2, AADAT, PPP6R1, BRF1, ZFHX4, MGMT, GALR1, VGLL2, WDR43, SPIRE2, CACNA1I, POU2AF3, SPOCD1, BOK, IFT172, FOXP1, ESRP1, PHYHIPL, RCN2, BCL11A, DHX38, CDK5R1, CFAP144, NAPSA, ABR, ADCY8, SYT7, PABPC4, ACSF3, AHCYL2, PRCC, CARD11, UNC13D, EPB41L2, DIDO1, PANK2, KCNK12, ARSB, AP2A2, FKBP5, TEX14, CCDC3, FAF1, ELK3, CCNA1, GNG7, RBFOX3, ARHGEF7, GNAQ, TFAP2B, FGF12, GGT7, FAM222A, CSGALNACT1, MGAT3, ZNF697, PDE1B, ATAD5, MAEA, AGAP1, TNK2, SELENOV, POFUT2, NLRP1, TBX3, CRKL, LFNG, TRH, PDGFD, DBX2, GTF2IRD1, RIC8A, SNX15, TJP1, SLC4A1, HTT, FAM13A, UBA5, MYC, EFCC1, KIF26A, KCNMA1, TBR1, SLC10A4, WIPI2, AMPD2, ASAP1, PILRB, SCIN, PLSCR1, SRP54, SYPL2, PPP1R17, CHST15, MEOX2, SNTG2, TBC1D9, ANG, TTC23, NTNG1, MRPS25, ABLIM3, NPM1, ADK, VAV2, CHL1, WFIKKN1, CABIN1, PARD6A, TRABD, AHRR, HLA-F, TOPORS, ZNF862, EML5, HDAC1, PDE2A, WT1, AIRIM, YES1, RPL23, POM121L2, SIPA1L3, SLC23A2, MPRIP, ATG16L1, AGO2, MAST4, GRINA, SORBS2, G0S2, GTPBP10, SMAD3, RPL28, CAMTA2, LITAF, RNF144B, CLVS2, ACVR1C, RPRM, CARTPT, BAIAP2L1, TSKS, SMARCA4, AP2A1, ANKRD52, BHLHA9, KIAA1191, SLFN11, LPAR1, TGFB2, RP1L1, SEPHS2, SCAND1, SYT16, LRMDA, EDC4, BRD2, GABRB1, WWOX, NEXN, KCNJ3, C10orf53, XPO6, C6orf141, ZFP69, CARD10, MYO5A, CRHR2, ARHGEF3, MTSS1, KLF5, ATP4B, EPB41L5, GUCY1A1, TBX4, ZNF207, EPHA7, PTGER4, NPAS4, SIM1, TLN1, PAOX, TSHR, CKLF, ITGAE, PRDM9, TMC4, CYB5A, JARID2, FLT4, RAPGEF1, GALNT6, TEKT4, C1orf198, CABLES2, PLEC, SHANK1, ACSS2, CPT1C, RPP38, ME3, MAP1B, MTHFD1L, HECTD4, AGRN, ZEB2, CDHR5, TTC22, RALGDS, EFR3B, PIEZO1, AGTPBP1, TPCN1, OCIAD2, GABRB2, UBE2G1, ARHGAP27, ADAMTS2, SCNN1B, SNX29, PODXL2, HDDC3, FBXO31, LPCAT1, FBXL18, COX7A2L, DYSF, CYB5D1, KITLG, NCAPD2, RUNDC3A, H2AC4, ZNF324B, SCARA5, MEF2C, SLC6A2, LPL, EPS15L1, DRD4, CAMTA1, PUM1, RUNX1, MAP6, DOC2B, GOLGA3, DGKZ, SLC18A2, SLC35G1, BPNT1, TEAD1, SEMA5B, ARHGEF16, WRNIP1, AASS, SLC1A2, TLE2, CNR2, PCDHA6, NSMCE1, MAPK8IP3, PLD5, COG5, CHTF8, CLPTM1, WNT9A, PEPD, NIBAN2, KCNB1, FJX1, NELL1, ETS1, METRNL, PTDSS1, PROX1, MCM10, SHANK2, MDK, PTPN1, GRIN2A, STK25, MCOLN3, USE1, GPR4, MBNL2, ZNF232, MCTP1, TTC1, EFEMP2, HS3ST3A1, ZNF530, DDX25, NFIC, SORBS3, ARL6IP6, LRATD1, NETO1, NSMCE4A, ARL14EP, PKMYT1, ATP1A1, WNT10B, ZSCAN18, ATG2A, FBXL16, RXRA, LRIG2, MCC, LINGO2, OPA1, D2HGDH, RBFOX1, AK5, DNMT3A, CRADD, PPP1R16B, RAB18, RNF139, TMEM63B, FAT1, TSPAN14, TBX1, ELMO1, PRDM2, SDK1, ZBTB9, NCOA2, ANP32E, SLC9A3, ACBD5, HNRNPD, ITPK1, NKX1-2, FBXL12, EDC3, OSBP2, PRDM13, CLASP2, CLEC2B, CFAP20DC, EIF4E3, RTBDN, POR, RSPO3, MPP2, RBM14, GPBP1, KCNIP1, EIF3B, SEMA5A, TNIP1, SLC2A1, ZCCHC2, SRGAP3, SNAP25, ARHGAP21, KCTD19, ZNF365, THBS2, WDR93, PTPRF, ADAM11, ZNF74, NXPH1, SSBP3, LDAF1, HOXC4, PLCL2, KNDC1, CNN3, SDK2, DZIP1, RFX7, MYLK, CD200, PLEKHO1, USP37, CNOT3, MAP2K3, H2BC5, DDAH2, MEIS2, PHF12, VWCE, EBF3, TBC1D22A, PSMA5, CADPS, BNIP3, NEK1, MPI, TUBB2B, CD81, KLHL21, TRIP4, LPCAT2, RBM5, ITGA6, PRMT8, SMARCA2, TRIM11, WNT3, ZNF775, CIMIP2C, GNS, AXL, LYPD3, MGRN1, NFIB, BCL6, KIF12, ALDH1A2, IRX5, PHTF2, CD63, PTPRN2, KIAA0930, PNKD, EFNA5, NPNT, ARPIN, RTN4R, VAMP4, NKX2-2, DHX16, ENO1, MECOM, RNF213, ZIC4, PDPN, SIX1, TRIO, SPTBN1, TRAPPC9, ADGRD1, EDN3, STEAP3, PINK1, F2RL1, DYNC1H1, LTBP1, ARTN, KLK7, ASTN2, IPCEF1, GCK, RBFA, SNTB2, KRTAP9-3, PIAS2, FHIT, VSTM2L, VARS1, NOS1, PNMT, SIM2, CDC23, CSMD2, BDNF, SH3BP5, SLC6A15, SACS, ANK1, SRRM1, CCDC18, ARL15, PRKAR1B, HES7, PDE9A, CHRNE, FAN1, CLIC3, AARSD1, RAI1, SHC4, TBC1D17, IL17RD, NFIA, MDGA1, TTLL13, BBS10, PHACTR1, PAX9, FA2H, GALNS, CAMK1, RNF220, MAPRE2, RASGRF1, WNT6, PDSS1, ABTB2, GABPB2, NADSYN1, LOX, RIPPLY3, MATN2, RABGAP1L, YY1, CPEB3, SIK3, CTIF, UBE3B, DIP2C, JSRP1, RBM28, MTMR3, MTUS2, CYTH1, TRIM71, HHAT, PARVG, MICAL3, ASXL2, AKAP12, COPRS, DISP2, CDH7, LIN9, ST8SIA6, ST6GAL1, FHAD1, CITED4, COX10, FBXL2, CFAP74, GRHL3, TTLL10, VIPR2, MACROH2A1, SKOR1, CARS2, DAPK2, TRIM27, PRKCH, NOTCH4, GLT1D1, KCNK10, ELP4, MBD1, XRN1, PCSK5, SMPD3, SKA3, SEMA4C, NAXD, PAG1, ADD2, PRKCI, CIDEA, TUBB, NPHS2, RRBP1, JADE1, NOL4L, SH3PXD2B, MGAT1, CDC14B, ETV7, TBCE, GLI3, TAL1, CDH11, CAMK2A, FOXK1, ATL1, STPG4, PITX2, TTC9B, NTNG2, ANK3, DIMT1, TCERG1L, PELI1, HDAC4, MIPOL1, PHACTR2, PAX7, SWAP70, ALKAL1, SLC9A1, RPS6KA4, BLNK, SMARCAD1, TXK, IL1R2, ARMC8, GASK1A, SLC22A23, PLEKHA5, PTCH1, FOXF1, PUF60, CRAMP1, NINJ1, RNF39, TOP1MT, BACH2, CRMP1, FOXK2, TOX3, ASCL2, HYDIN, TNR, PRDM1, ACADS, HEBP2, VOPP1, PANK1, PITX3, GABRB3, MED15, BPI, LUC7L2, GFOD1, FLT1, PCNT, PROSER2, PARP14, CORO1C, NAPA, QTGAL, BCL7A, MED27, ZNF665, ARPP21, TPM1, LARP7, DLX5, RCAN1, GTPBP8, EIPR1, INPP5E, ACIN1, UBL5, PCK1, ZMAT4, UMODL1, CYP1A1, CHRNA1, POU4F2, TGDS, RPS6KA2, ARHGEF4, PRR12, BNC2, HK3, CDC123, CD300A, GABRA4, MYG1, ZC3H18, CUX1, CRYM, GPR107, ATAD2B, KIF7, UNC13A, MRPS9, PUS10, HS1BP3
